Paper: PMC10338493
Gene lists read by software from the paper's tables and supplementary files (Rummagene). Names were converted to human gene symbols, whatever the organism studied; row order is not kept.

Column: 41467_2023_Article_39881.pdf-30-25
Genes (23): CD109 CD44 CXCR4 DAG1 EGFR IGF1R IGF2R ITGA1 ITGA3 ITGAV ITGB1 ITGB5 LRP6 MET NOTCH2 NRP1 PLAUR PLXNB2 PRNP SDC4 SLC25A6 TMEM132A VASN

Column: 41467_2023_Article_39881.pdf-32-NUCB1
Genes (5): LAMC1 LOXL2 PTX3 SERPINA3 SERPINE2

Column: 41467_2023_Article_39881.pdf-36-Unnamed_7
Genes (6): CLEC11A COL5A2 COL6A2 HSP90B1 QSOX1 TIMP1

Column: 41467_2023_Article_39881.pdf-36-Unnamed_9
Genes (14): APP EGFR IGFBP7 LAMB1 LAMC1 LUM MMP2 PSAP PTX3 SERPINA3 SERPINE1 SERPINE2 TIMP1 VCAN

Column: 41467_2023_Article_39881.pdf-36-Unnamed_10
Genes (10): APP CFH COL1A1 COL1A2 COL5A1 DCN LDLR LOXL2 NUCB1 PLAU
